Paper: PMC8363881
Source: Rummagene, which extracts columns of genes from supplementary tables. Genes are given as human symbols even where the study used another organism, and not in the table's order.

Column: mmc1.docx-3-Gene_name; mmc1.docx-11-Unnamed_0
Caption: Multimedia component 1
Genes (8): MAP2K1, MAP2K2, AKT2, IRS1, AKT1, FOXO3, KCNA3, SPRED1
